Paper: PMC10656300 (part 1 of 2)
Gene lists read by software from the paper's tables and supplementary files (Rummagene). Names were converted to human gene symbols, whatever the organism studied; row order is not kept.

Column: mmc2.xlsx-Cluster_DEGs_Fig_1-pluripotent
Caption: DDGs were identified. The list of DDGs for each cell cluster is given in **Table S4**  Table S4. The table contains the differentially expressed genes for the cell clusters found in single cell transcriptome analysis of the main figures
Genes (300): AASS ABRACL ADD2 ADGRV1 AIF1L AK4 AKIRIN1 ANP32E AP1M2 APRT ASRGL1 ATP5IF1 ATP5MC1 ATP5MC3 ATP5PD B3GNT7 BOLA3 BTF3 C1QBP CARHSP1 CASP3 CBR1 CD24 CDC6 CDCA7L CDH1 CDK2AP1 CEBPZ CEBPZOS CENPU CENPV CENPW CENPX CFAP298 CFAP95 CHCHD1 CKB CKS1B CKS2 CLDN6 CLDN7 CNBP CNIH4 CNMD COA4 COX5A COX7C COXFA4 CRABP1 CRIPTO CTSC CXADR CYB5A CYCS DBI DCPH1 DCUN1D5 DDX21 DEK DHCR24 DKC1 DMKN DNAJB6 DNAJC19 DNMT3B DPPA4 DPY30 DPYSL3 DUT EEF1A1 EEF1B2 EEF1E1 EIF1AX EMG1 ENSA ENY2 EPCAM EPHA1 ERBB2 ERH ESRP1 ETV4 EXOSC3 FABP5 FAM124A FAM162A FGFBP3 FRAT2 GABRB3 GAL GCSH GGCT GINS2 GLDC GLRX5 GPATCH4 GPM6B GPR160 GRID2 H2AZ1 HELLS HMGA1 HMGB1 HMGB3 HMGN5 HNRNPAB HNRNPC HSPD1 HSPE1 HTATIP2 IDH1 IMP3 IMPA2 IRX2 JARID2 JPT1 KAT7 KIF21A KIF5C L1TD1 LDHA LDHB LIN28A LSM3 LSM5 LSM6 LYAR MAL2 MARVELD3 MCM3 MCM4 MDN1 MGST1 MIS18A MLEC MRPL11 MRPL18 MRPL20 MRPL3 MRPL34 MRPL51 MRS2 MSH2 MT-ATP6 MT-ND1 MT-ND2 MT-ND4 MT1F MT1X NACA NANOG NASP NCBP2AS2 NDUFAB1 NDUFS5 NFE2L3 NKX1-2 NLGN4X NME1 NMU NOP56 NPM1 NPM3 NUCLEOLIN NUDT1 OCIAD2 PABPC1 PAICS PARP1 PAWR PCNA PDGFA PDPN PEBP1 PGAM1 PHC1 PIM2 PIMREG PLAAT3 PMAIP1 POLE4 POLR3G POLR3K POP7 POU5F1 PPA1 PPP1R14B PPP2R2B PRDX1 PSIP1 PTGES3 PTMA PTPRZ1 RAB3B RAN RANBP1 RARRES2 RBM47 RBPJ RBPMS2 RCC2 RIDA RND2 RPA3 RPL10A RPL11 RPL12 RPL13A RPL21 RPL22 RPL22L1 RPL23 RPL23A RPL24 RPL27 RPL27A RPL30 RPL31 RPL32 RPL35A RPL36AL RPL39L RPL41 RPL7 RPL8 RPS12 RPS13 RPS16 RPS20 RPS23 RPS24 RPS25 RPS27A RPS3A RPS6 RPS7 RPSA RRAS2 RRS1 SAP18 SCG3 SCGB3A2 SCNN1A SEMA6A SEPHS1 SET SFRP2 SINHCAF SKIL SLIRP SNRPD1 SNRPE SNRPF SNRPG SNRPN SOX2 SPINT2 SRSF2 SRSF3 SRSF7 SS18L2 SSBP1 SUMO1 SUMO2 SYT1 SYT6 TCEA1 TERF1 TIMCC TIMM13 TIMM8A TMA7 TMEM132B TMSB4X TNFRSF12A TOMM22 TOMM7 TPI1 TRIM71 TRIML2 TRMT112 TSTD1 TUBB2B TXNDC17 UBE2C UBE2T UGP2 UQCRH USP44 UTF1 VASH2 VSIG10 VSNL1 WFDC2 YBX1 ZFP42 ZIC2 ZNF649 ZNF770 ZSCAN10

Column: mmc2.xlsx-Cluster_DEGs_Fig_1-mesoderm
Genes (298): ACYP1 ADRA2C AGL ALDH2 ALKBH7 ALPK2 ANP32B APLNR APOBEC3G APOC1 ARL2 ARL4C ASNS ATF7IP2 BAMBI BCL2L12 BIRC5 BMP4 BMPER BRD7 BSG BTF3 CCDC34 CCNB1IP1 CCNG1 CCNI CCT4 CCT8 CDH11 CDH2 CENPH CENPV CFAP263 CFC1 CGNL1 CIBAR1 CKB CKS1B CNTFR CNTNAP2 COA1 COL13A1 COL18A1 COLEC12 COX7A2L CRABP2 CSKMT CXADR CYP27A1 DACT1 DDIT4 DLL3 DNAJC15 DNPH1 DYNC1I1 EEF1A1 EEF1B2 EEF1D EEF2 EIF2S3 EIF3D EIF3E EIF3F EIF3H EIF3L EIF4B ENO1 EOMES EPHA2 ESD EXOSC8 FABP5 FADS1 FAM89A FASN FAU FBLN1 FBN2 FLNC FOXH1 FSCN1 FTH1 FTL FUOM FXR1 FZD7 GADD45A GAPDH GATA6 GLIPR2 GMPS GPX4 GRAP2 HAND1 HAPLN1 HAS2 HAX1 HDDC2 HLA-A HLTF HMGA1 HMGB1 HMGB2 HNRNPA1 HNRNPA1L3 HNRNPH3 HOXB2 HS3ST3A1 HSP90AB1 HSPD1 IARS1 IER3 IL6 IMPDH2 IPO5 ISL1 ITGB3BP JCAD KRT19 LAMA1 LDHB LEF1 LGALS1 LGR5 LHX1 LIPG LIX1 LMAN1 MACROH2A2 MALT1 MESP1 MID1IP1 MIXL1 MND1 MRPS21 MSX1 MSX2 MT-ND4L MTHFD1L MTHFD2 MXRA8 MYL4 NACA NAP1L1 NDUFA6 NKD1 NOP53 NPC2 NPM1 NRG2 NTS NUCKS1 NXN OAZ1 P3H2 PA2G4 PABPC1 PAICS PAPSS1 PCBP2 PCK2 PCLAF PDGFRA PDK1 PFN2 PHGDH PKM POLR1D POTEC PPFIBP1 PRDX1 PRKDC PRTG PSAT1 PSTPIP2 PTK7 PTMS PTTG1 PYCR1 RACK1 RESF1 RHOBTB3 RNF175 RPA3 RPL10 RPL10A RPL11 RPL12 RPL13 RPL13A RPL14 RPL15 RPL17 RPL18 RPL18A RPL19 RPL21 RPL22 RPL23A RPL24 RPL26 RPL27 RPL28 RPL29 RPL3 RPL30 RPL31 RPL32 RPL34 RPL35 RPL35A RPL36 RPL36A RPL37 RPL38 RPL39 RPL4 RPL41 RPL5 RPL7 RPL7A RPL8 RPL9 RPLP0 RPLP1 RPLP2 RPS10 RPS11 RPS12 RPS13 RPS14 RPS15 RPS15A RPS16 RPS17 RPS18 RPS19 RPS2 RPS21 RPS23 RPS24 RPS25 RPS27 RPS27A RPS28 RPS29 RPS3 RPS3A RPS4X RPS5 RPS6 RPS7 RPS8 RPS9 RPSA RSL24D1 S100A11 SCD SEC11A SERPINE2 SHISAL2B SHMT2 SLC25A6 SLC39A4 SNAI2 SNRPD2 SP5 SPAG16 SREK1IP1 STEAP1B TAF1D TATDN1 TBX3 TBX6 TKT TMEM185A TMEM256 TMSB15A TNFRSF11B TNFSF14 TNNT1 TOMM20 TOMM7 TRDN TRIP10 TUBB2A TUBB2B TYMS UQCC2 UQCRH VIM VRTN WLS WNT3 WNT5A YARS1 ZIC3 ZNF611

Column: mmc2.xlsx-Cluster_DEGs_Fig_1-mural
Genes (300): ACADVL ACKR3 ACTA2 ADAMTS1 ADAMTS6 ADAMTS9 AFAP1L2 AHCY AHNAK AKAP12 ALCAM ALDH2 AMIGO2 ANGPT2 ANK3 ANXA1 ANXA6 APOE ARF4 ARHGEF17 ARL2BP ARL4D ARL6IP5 ASXL3 ATP10D ATP1B1 ATP2B1 ATP5F1E AXL B2M BAALC BAMBI BASP1 BMERB1 BMP5 BNC2 BNIP3L BOC BPNT2 BST2 C1orf21 CALD1 CALM2 CALR CALU CAMK2N1 CCDC3 CCDC80 CD164 CD63 CD99 CDH11 CDK4 CDK6 CHD9 CHMP4B CIRBP CNTN4 COBLL1 COL1A1 COL1A2 COL3A1 COL4A5 COL4A6 COL5A1 COL5A2 COL6A1 COL6A2 COL6A3 COMMD8 COPB2 CPE CPED1 CRB2 CREB3L2 CREG1 CSRP2 CST3 CTSB CTSL DACT3 DAD1 DCN DCTN3 DDR2 DLK1 DOK4 DSC2 DSC3 DSG2 ECI2 EEF1D EFEMP2 EID1 EMP2 EMP3 ENDOD1 ERCC1 FAH FAM110B FAM114A1 FBLN1 FBN1 FKBP10 FKBP7 FLRT2 FLRT3 FN1 FREM2 FTL FXYD6 GATA4 GNAS GNG12 GNG5 GPC6 GPRC5C GPX8 GSTM3 GUCY1A1 H3-3B HAND1 HAND2 HOXB2 ID2 ID4 IFI27L2 IFITM2 IFITM3 IFT25 IGDCC3 IGF2 IGFBP3 IKBIP IL6ST ING3 ITGA1 ITGA8 ITGAV ITGB1 ITM2C KCNIP4 KCTD12 KDELR1 KDELR2 KIAA1217 KIFAP3 KLHDC8B KRT10 KRT18 KRT19 KRT8 LAPTM4A LCN1 LITAF LIX1 LMAN1 LOXL1 LRP1B LSAMP LUM LURAP1L LY6E LYPD6 MAB21L2 MAGED1 MAGED2 MAP3K1 MDK MEIS2 MEIS3 MEST MFAP4 MGST3 MICAL2 MLLT3 MMP2 MORF4L1 MTPN MXRA7 MYRF MZT2B NCAM1 NHERF1 NICOL1 NID2 NME4 NPNT NRP2 NTRK2 NUCB2 ODC1 OSTC P4HA1 PAPPA PBX3 PCDH18 PCDH7 PDCD4 PDGFRA PDGFRB PDIA6 PDLIM7 PDZRN3 PEG10 PGM3 PHLDA1 PHPT1 PHYHD1 PJA2 PKDCC PLAT PLD3 PON2 PPDPF PPIB PPIC PRDX6 PRKCA PRRX1 PSMD8 PTN PTPRD QPRT RAB34 RALY RBMS3 RELN REN RERG RFTN1 RGS13 RGS5 RHOBTB3 RHOU RNF150 RPL37A RPS27 RSPO3 RUNX1T1 S100A10 S100A11 S100A13 SARAF SDC2 SELENOM SEMA5A SEPTIN11 SEPTIN6 SEPTIN7 SERPINB9 SERTM2 SFRP1 SHISA3 SLC25A3 SLIT2 SLIT3 SNX3 SOX6 SPARC SRSF8 SUB1 SULF2 SVIL SYNE1 SYNGR1 TCF21 TCF25 TECRL TENM4 TGFB2 TGFBI TIMP1 TLN2 TMEM141 TMEM263 TMEM45A TMEM59 TMEM88 TMEM98 TMT1A TNC TNFRSF19 TNNI1 TP53I11 TPM1 TPM2 TPT1 TSHZ2 TSPAN12 TSPAN5 TTC3 TWIST1 UBC UBE2E3 VCAN VEGFB VIM ZEB2 ZNF503

Column: mmc2.xlsx-Cluster_DEGs_Fig_1-endothelial_progenitors
Genes (300): A2M ACTB ACTN4 ACTR2 ACTR3 ADAM10 ADCY4 ADD3 ADGRL4 AFAP1L1 AKAP13 AP1S2 AP2S1 APLP2 APOLD1 APP ARGLU1 ARHGAP29 ARHGDIB ARHGEF12 ARMCX3 ARPC1B ARPC2 ARPC3 ARPC5 ATOX1 ATP5F1E ATP6V0B ATP6V0E1 B2M BCAP29 BCAP31 BCL6B BRI3 BTG1 C12orf57 CALCRL CALM1 CAP1 CAVIN1 CCDC50 CCDC85B CCNY CD34 CD40 CD47 CD63 CD81 CD9 CD99 CDC42 CDC42EP3 CDH5 CDK17 CEMIP2 CFL1 CFLAR CLDN5 CLIC1 CMTM3 CMTM8 CNN3 COL4A1 CPNE2 CREM CRIM1 CSTB CTNNB1 CXCR4 DAB2 DCBLD1 DDAH2 DDX5 DEGS1 DEPTOR DGKH DIPK1B DLL4 DOCK4 DOCK9 DST DUSP5 DYSF ECSCR EFNA1 EFNB2 EGFL7 ELF1 ELK3 EMCN ERBIN ERG ESAM ETS1 EVA1B F2R FAM107B FDX1 FILIP1 FKBP1A FLI1 FLT1 FYN GABARAPL2 GARRE1 GASK1B GJA4 GMFG GNAI1 GNAI2 GNAS GNG11 GRN GSN GUK1 HDAC7 HEY1 HHEX HK1 HLA-E HPGD HSPG2 HYAL2 ICA1 ID3 IDH2 IER2 IFI16 IFNGR1 IGFBP2 IGFBP4 INSR IPO11 ITGA5 ITGA9 ITGB1 ITM2B IVNS1ABP JAK1 JAM3 KDR KIF5B KLF2 KLF6 KLHL4 KTN1 LAPTM4B LDB2 LEPROT LIFR LIMCH1 LIMS1 LMO2 LPAR6 LUZP1 LXN MACF1 MAGED2 MAP1LC3B MAP4K4 MARCKS MARCKSL1 MAST4 MECOM MEF2C MEIS2 MGST2 MMP14 MMRN2 MSN MT-CO1 MTRF1L MTSS1 MYCT1 MYDGF MYH9 MYL12A MYL12B MYL6 MYO6 NDUFA12 NECAP2 NHERF2 NID1 NOTCH4 NPDC1 NRP1 NUDT4 OST4 PAM PDE4B PEA15 PECAM1 PHACTR2 PHC2 PKIG PLAGL1 PLEKHG1 PLK2 PLVAP PLXND1 PNP POMP PPP1R18 PRCP PRKAR1A PROCR PRSS23 PTP4A3 PTPRB PTPRE PXDN QKI RAB11A RAB14 RAB5C RALA RALB RAMP2 RAP1B RAPGEF1 RAPGEF2 RAPGEF5 RAPH1 RASGRP3 RASIP1 RASL10A RB1 RDX RHOC RHOJ RNASE1 ROBO1 RSRP1 RTN4 S100A11 S100A16 SCARF1 SEC14L1 SELENOP SELENOW SERF2 SERPINH1 SH3BGRL3 SHANK3 SHISA5 SLC2A3 SLFN5 SMIM12 SNRK SOX17 SOX18 SOX7 SPAG9 SPTAN1 SPTBN1 SRGAP1 STAT3 STC1 TACC1 TAGLN2 TCEAL9 TCF4 TEK TFPI TGFBR2 TGFBR3 THSD1 TIE1 TJP1 TLE5 TM4SF18 TMBIM6 TMEM255B TMEM50A TMEM65 TMSB10 TPM3 TPM4 TSC22D1 TSPAN13 TSPAN14 TSPAN18 UBC UBE2J1 UBE2Q1 UNC5B USP31 UTRN VAMP5 VAV3 VGLL4 VIM WASF2 WSB1 WWTR1 YES1 YWHAB ZEB1 ZNF428

Column: mmc2.xlsx-Cluster_DEGs_Fig_1-endoderm
Genes (299): ABCA1 ACAA1 ACAA2 ADD3 ADI1 AFP AHCYL1 AHNAK AIMP1 AK4 AKR1B10 AKR1D1 ALDH1A1 ALDH2 ALDH6A1 AMOT ANXA2 ANXA3 ANXA4 AP1M2 APLP2 APOA1 APOA2 APOB APOC1 APOC3 APOE APOM AQP3 ARF4 ARHGAP18 ARL1 ARSL ASGR2 ASPH ATP1A1 ATP1B1 ATP2B1 B4GALT1 B4GALT4 BMP2 BNIP3 BPNT2 C11orf24 C12orf75 C1orf210 C2orf72 CA4 CALD1 CALM3 CAMK2D CAMK2N1 CANX CD63 CD99 CDH2 CDKN1C CDX2 CGN CHCHD10 CHDH CIB1 CIDEB CLDN7 CLU CMPK1 CNKSR2 CNPY2 COBL COL2A1 COPA COPB2 COX4I1 CRB3 CRYM CST3 CSTB CTSB CUBN DAG1 DBI DDC DERA DHRS11 DHRS3 DIAPH1 DMKN DNAJC22 DNPH1 DPP4 DSP DST EBP ECHS1 ECI1 EEF1B2 EFHD1 EIF6 EPCAM EPHX2 ERBB3 ERRFI1 ETFA ETFB ETHE1 F10 F2 FABP1 FAM114A1 FAM177A1 FAM184A FBXO2 FGA FGB FGFR4 FGG FILIP1L FLRT2 FLRT3 FN1 FOLR1 FOXA1 FOXA2 FOXA3 FOXP1 FTH1 FTL GAMT GCHFR GFER GFPT1 GHITM GJB1 GLDC GLRX5 GLUD1 GLYCTK GOLGA4 GOLM1 GOLT1A GPC3 GSN GSTA1 GSTA2 GSTK1 GSTO1 GSTP1 HACD1 HDHD3 HDLBP HINT1 HMGCS2 HMOX1 HNF1B HNF4A HOOK2 HPN HSPA12A IGFBP6 IHH KDELR1 KDELR2 KRT19 KRT8 KYNU LAMB1 LCP1 LGALS2 LGALS3 LIPG LY6E MAGED1 MFGE8 MGST2 MIA2 MLEC MMP1 MPC2 MRPS26 MT-ND1 MTTP MYO5B MYOF NDUFC2 NEDD4L NEU1 NFE2L2 NIT2 NT5DC1 OCLN ODC1 OSTC P4HB PARM1 PATJ PBDC1 PCBD1 PCDH7 PCSK5 PCYT2 PDZK1 PEBP1 PEPD PERP PGM3 PIN4 PITX2 PKDCC PKIB PKP2 PLA2G12B PPFIBP2 PPIB PRDM1 PRDX1 PRDX4 PRDX6 PRKAB2 PRR13 PSAP PTGR1 PTPRF QDPR RAB25 RBM47 RCHY1 REEP6 RER1 RPLP0 RPS10 RPS21 RPS6KA3 S100A10 S100A11 S100A13 S100A16 SAT1 SDC2 SEC11C SEC23A SEC31A SEC61G SELENOP SERF2 SERP1 SERPINA1 SERPINE2 SH3YL1 SHTN1 SLC35D2 SLC39A14 SLC39A5 SLC7A7 SMLR1 SND1 SNX5 SPARC SPATS2L SPINT1 SPINT2 SPTSSB SRPRB SSR3 STEAP1 STX3 STXBP6 SULF2 SURF4 SYAP1 TCAF1 TDP2 TFG TMBIM6 TMED9 TMEM123 TMEM141 TMEM144 TMEM256 TOMM7 TPD52L1 TSPAN3 TTC3 TTR TXN TXNDC17 TXNRD1 UACA UFM1 UGDH UQCR11 VCAN VEGFA VIL1 VMP1 VTN XBP1 YIF1A ZDHHC9 ZFP36L2

Column: mmc2.xlsx-Cluster_specific_DDGs_Fig_2-pluripotent
Genes (299): AASS ACAT2 ACTB AK4 ALPK2 ANO3 ANXA3 APCDD1 APLNR ARG2 ARHGAP15 ARHGAP28 ASNS ASPM ATAD2 AURKA AURKB BAMBI BASP1 BBS9 BEX2 BIRC5 BMPER BOC BUB1 C1orf54 CA10 CALB1 CALM1 CAP1 CBR1 CCDC102B CCDC160 CCDC34 CCDC68 CCNA2 CCNB1 CCNB2 CD24 CD44 CDA CDC20 CDCA8 CDH1 CDH10 CDH2 CDH6 CDK1 CDKN3 CDON CENPE CENPF CENPV CFAP95 CFC1 CGNL1 CKAP2 CKS1B CKS2 CLDN10 CLDN6 CLGN CLSPN CLU CNMD CNPY1 CNTFR COL21A1 COL2A1 COL4A6 COLEC12 CPE CRABP1 CRABP2 CTTNBP2 CYB5A DAAM1 DACH1 DACT1 DBI DCHS1 DCX DDAH2 DEPDC1 DIAPH3 DLGAP5 DMKN DNAJC15 DNMT3B DPPA4 DST DUT EBF1 EDNRB EFNA5 ENC1 EPCAM EPHA4 EPHA7 EZR FAM171B FAM184A FAM89A FBLN1 FBN2 FEZ1 FST GABRB3 GATA6 GDF3 GLA GLIPR2 GNG12 GPC3 GRB10 GRID2 GSTO1 GTSE1 H2AC6 H2AX H2BC11 HAPLN1 HAS2 HHIP HMGA1 HMGB3 HMGCS1 HMMR HOOK1 HS3ST3A1 ID2 IDI1 IQGAP2 IRS1 IRX2 ITGA6 ITPR2 JARID2 JCAD KCNN2 KIF11 KIF14 KIF20B KIF21A KIF26B KNSTRN KPNA2 L1TD1 LAMA1 LAPTM4B LDHA LEF1 LEFTY2 LGR5 LHX2 LIN28A LITAF LIX1 LRP2 MAD2L1 MAL2 MAML2 MAP2 MDK MDM2 MGST3 MKI67 MLLT11 MMP9 MSMO1 MSX2 MT1E MT1F MT1H MT1M MT2A MTHFD2 NALF1 NAV3 NCAPG NDC80 NDST4 NEFL NEFM NKD1 NMU NODAL NPM1 NRIP1 NRN1 NUF2 OCIAD2 OPTN PAPSS1 PAX3 PCDH11X PCNA PDGFA PDGFC PDLIM1 PDPN PHGDH PHYHIPL PIMREG PKIA PKM PLAAT3 PLK1 PLXNA2 PMAIP1 PODXL POLR3G PON2 POU5F1 PPFIBP1 PRDM1 PRDM6 PRDX1 PRDX6 PRTG PRXL2A PSAT1 PSTPIP2 PTMA PTN PTPRZ1 PTTG1 QPRT RAB38 RARRES2 RBM47 RBMS1 RFX4 RHOBTB3 RIPPLY3 RND3 RPL22L1 RSPO3 S100Z SCD SCGB3A2 SELENOW SEMA3A SEMA6A SEMA6D SEPHS1 SERPINE1 SFRP1 SFRP2 SGO2 SLC12A2 SLC7A8 SLCO2A1 SMC4 SOX5 SPOCK3 SPP1 SPRY4 SSBP2 SSTR2 STC2 STMN2 SYT1 TAGLN3 TAL1 TBX3 TCEAL7 TCN2 TERF1 TFPI2 THBS1 THY1 TLE4 TLL1 TNFAIP3 TNFRSF1B TOP2A TPX2 TRDN TRIB3 TRIM2 TRIML2 TTC3 TUBA1B TYMS UBE2S UBE2T UCHL1 UCP2 UGP2 UNC5C UQCRH USP44 VCAN WFDC2 WNT5A ZFHX4 ZIC2 ZNF521

Column: mmc2.xlsx-Cluster_specific_DDGs_Fig_2-mesodermal
Genes (298): ACAT2 ACTB ADA ADAM12 ADAMTS6 ADRA2C ALCAM ALDH2 ALPK2 AMHR2 AMOTL2 APCDD1 APLNR APOBEC3G ARHGAP28 ARL4C ARL4D ARL6IP1 ART5 ASNS ASPM ATAD2 AURKA AURKB BAMBI BASP1 BBS9 BCHE BIRC5 BMP2 BMP4 BMP5 BMPER BUB1 CA2 CBR1 CCBE1 CCDC141 CCDC34 CCNA2 CCNB1 CCNB2 CD63 CDC20 CDCA8 CDH11 CDH2 CDK1 CDK6 CDKN1A CDKN3 CDON CDX2 CENPE CENPF CENPV CEP85L CFC1 CGNL1 CHD3 CHL1 CITED2 CKAP2 CKS1B CKS2 CLGN CLSPN CNKSR3 CNPY1 CNTFR COL23A1 COL5A1 COL5A2 COL6A1 COLEC12 CRABP2 CRB2 CREB3L2 CYB5A DAAM1 DACT1 DBI DCC DCX DDAH2 DEPDC1 DGKI DIAPH3 DLGAP5 DLL3 DNAJC15 DOK4 DSP DUT EDNRB ELMO1 EMILIN2 EMP2 ENC1 EOMES EPHA4 ETV2 FAM184A FAM89A FBLN1 FBN2 FGF8 FLNC FMOD FNDC3B FOS FREM1 FST GAD1 GADD45A GADD45B GATA4 GATA6 GLIPR2 GNAI2 GRAP2 GSTO1 GTSE1 GYPB GYPC GYPE H2AX HAPLN1 HAS2 HES1 HEY2 HMCN1 HMGA1 HMGB3 HMGCS1 HMMR HS3ST1 HS3ST3A1 HTRA1 ID2 IDI1 IL6 IRS1 IRX2 IRX3 ISL1 ISYNA1 ITGA5 ITGA9 JCAD JDP2 KCNN2 KDM6B KIF11 KIF14 KIF20B KIF26B KIF5B KLF10 KLHL4 KNSTRN KPNA2 KRT19 LAMA1 LAPTM4B LDHA LEF1 LEFTY2 LGR5 LIN28A LIPG LIX1 LNPEP LRIG3 LRRC32 MAD2L1 MAGED2 MDK MDM2 MESP2 MIXL1 MKI67 MLF1 MMP2 MSMO1 MSX2 MTHFD2 MXRA8 MYL4 MYLK3 MYOCD MYOF NAV2 NCAM1 NCAPG NDC80 NEFM NKD1 NMU NPM1 NRIP1 NRP1 NUAK1 NUF2 OLFM3 OPTN P3H2 PAPSS1 PBK PCDH10 PCNA PDGFRA PDGFRB PDLIM1 PDLIM3 PGF PHGDH PIMREG PKM PLAGL1 PLAU PLK1 PLPPR5 PLSCR2 PLXNA2 PMP22 POTEC PPFIBP1 PPP1R17 PRDM1 PRDM6 PRDX1 PRDX6 PREX1 PROX1 PRTG PRXL2A PSAT1 PSD PSRC1 PSTPIP2 PTCH1 PTH1R PTMA PTTG1 QPRT RBM20 RDH10 RHOBTB3 RND3 RPL22L1 RPS27L SAMD11 SCD SELENOM SEMA3A SERPINE2 SEZ6L SGO2 SHISAL2B SIPA1L2 SLC7A11 SLIT2 SMAD6 SMC4 SNAI1 SNAI2 SNCA SORD SPON1 SPRY4 STK17B TBX3 TCEAL9 THBS1 TLE4 TMOD1 TNFAIP3 TNFRSF11B TNFRSF1B TNFSF9 TNNT1 TOP2A TPM2 TPX2 TRDN TTC3 TTN TUBA1B TYMS UBE2S UBE2T UNC5C UQCRH WNT4 WNT5A ZCCHC24 ZFHX4

Column: mmc2.xlsx-Cluster_specific_DDGs_Fig_2-mural
Genes (299): ACAT2 ACKR3 ACTB ADAM12 ADAMTS9 ADD3 ADGRA2 AFAP1L2 AGPAT3 AKAP12 ALCAM ALDH2 AMIGO2 AMOT ANGPT1 ANK3 ANKRD18B ANTXR2 ARHGEF17 ARID5B ASXL3 ATAD2 ATF6 ATP10D ATP1B1 ATP2B1 ATXN1 AURKB AXL B2M BAALC BAMBI BASP1 BIRC5 BMP5 BNC2 BOC BPNT2 C1orf21 CACNA1C CACNG4 CALD1 CALM1 CAST CCDC3 CCDC50 CCDC80 CD164 CD63 CD99 CDH11 CDK1 CDK6 CEP85L CGNL1 CHD3 CHRM2 CHRNA7 CKAP2 CLSPN CNKSR3 CNTN4 COL1A2 COL3A1 COL4A2 COL4A5 COL4A6 COL5A2 COL6A3 COLEC12 CPE CPED1 CREB3L2 CREB5 CSRP2 DAAM1 DDR2 DIAPH3 DOK4 DSC2 DSC3 DSG2 DSP ECE1 EDEM3 EDIL3 EDNRA EGFR EMP2 ENDOD1 EPHB2 ERBIN FAM114A1 FBLN1 FBN1 FGFR2 FJX1 FLRT2 FLRT3 FN1 FNDC3B FNIP2 FREM1 FREM2 GALNT13 GATA4 GFOD1 GNG12 GPC6 GPR155 GSTO1 GTSE1 GUCY1A1 GYPC HERPUD1 HMGA2 HMGCS1 HNMT ID2 IDH2 IDI1 IGDCC3 IL6ST IRS1 ITGA1 ITGA8 ITGB1 JDP2 KCNIP4 KCNJ3 KIAA1217 KIF11 KIF14 KIF20B KIF26B KIFAP3 KLF3 KLF7 LAPTM4B LEF1 LIMCH1 LIX1 LNPEP LOXL1 LOXL2 LPP LRCH2 LRP1B LSAMP LUM LURAP1L LYPD6 MAGED2 MAML2 MAML3 MAP3K1 MAP4K4 MATN2 MDK MEIS2 MEIS3 MEST MGST2 MGST3 MLLT3 MMP2 MYCBP2 MYO6 NAALAD2 NAV1 NAV2 NCAM1 NCAPG NDC80 NEDD4 NEDD9 NEXN NFKB1 NFKBIZ NHERF1 NID2 NOTCH2 NPM1 NR3C1 NRIP1 NRP1 NRP2 NTRK2 NUF2 PARVA PBK PBX3 PCDH17 PCDH7 PDCD4 PDE3A PDE5A PDZRN3 PEG10 PGM5 PHACTR2 PHGDH PKP2 PLAGL1 PLAT PLXNA2 PON2 PPFIBP1 PRICKLE1 PRKCA PRKCE PRKD1 PRKG1 PROS1 PRRX1 PRTG PXDN QPRT QSOX1 RAP1B RBM20 RBMS1 RBMS3 RELN RERG RFTN1 RGL1 RGS13 RHOBTB3 RHOU RNF150 RNF152 ROBO2 RSPO3 RUNX1T1 SAMD4A SAMTOR SDCBP SEMA5A SENP7 SEPTIN11 SEPTIN6 SEPTIN7 SERPINB9 SFRP1 SH3GLB1 SH3PXD2A SHC2 SIPA1L2 SLC24A3 SLIT2 SLIT3 SMC4 SNCA SNCAIP SNX3 SORD SOX6 SPARC SPON1 SPTBN1 SSBP2 ST3GAL5 ST6GALNAC3 SULF2 SVIL SYNE1 TCEAL9 TECRL TENM4 TET2 TGFB2 THSD7A TLE4 TMEM45A TMEM87B TMEM88 TMOD1 TNS1 TOP2A TPM1 TPX2 TRANK1 TRIM8 TRPS1 TSHZ2 TSPAN12 TSPAN5 TSPAN9 TTC3 TUBA1B TWIST1 UNC5C VASH1 VCAN WASF1 ZBTB20 ZCCHC24 ZEB2

Column: mmc2.xlsx-Cluster_specific_DDGs_Fig_2-endothelial_progenitors
Genes (300): A2M ADAM10 ADAMTS9 ADD3 ADGRA2 ADGRF5 ADGRL2 ADGRL4 AFAP1L1 AGFG2 AGPAT3 ANTXR2 ARHGAP29 ARHGAP31 ARHGEF12 ARHGEF7 ARL15 ARRB1 ASAP2 ATF6 ATOSA ATP6V0A1 ATP8B1 ATXN1 B2M BACE2 BCAP29 BCL2 BNIP2 BTBD3 BTNL9 C12orf57 CALCRL CALM1 CAST CCDC50 CCDC85A CCM2L CCNY CD40 CD63 CD99 CDC42EP3 CDH5 CDK17 CELF2 CEMIP2 CEP85L CFLAR CHRM3 COL4A2 COLEC12 CORO2B CPNE2 CREM CRIM1 CSGALNACT1 CTTNBP2 CTTNBP2NL CYRIA DCBLD1 DCLK2 DEPTOR DIPK2B DLL4 DNAAF9 DOCK4 DOCK6 DOCK9 DYSF ECE1 EDEM3 EDIL3 EFNB2 EGFL7 ELK3 EMCN EPB41L4A ERBIN ERG ETS1 EXOC3L2 FAM107B FAM219A FAM241A FBXL20 FBXL7 FBXO21 FDX1 FGD5 FILIP1 FLI1 FLT1 FMNL3 FNBP1 FNDC3B FNIP2 FRMD4B FYN GALNT18 GARRE1 GASK1B GDPD5 GIMAP8 GNAI1 GNG12 GRB10 GRK5 GSN HDAC7 HEG1 HERC1 HERPUD1 HK1 HMGA2 HSPG2 ICA1 IDH2 IFI16 IFNGR1 IGFBP4 IL6ST INSR IQGAP2 ITGA10 ITGA5 ITGA9 ITGB1 ITM2B ITPRID2 ITSN2 IVNS1ABP JAK1 JAM3 JCAD KANK3 KIF13B KIF5B KIFAP3 KLF3 KLF7 KLHL2 LAPTM4B LDB2 LIFR LIMCH1 LIMS1 LMO2 LNPEP LPP LRCH1 MAGED2 MAML3 MAP3K3 MAP4K4 MAST4 MBNL2 MDK MECOM MEF2C MEIS1 MEIS2 MGST2 MGST3 MMRN1 MMRN2 MSN MTSS1 MYCBP2 MYCT1 MYH9 MYO6 NCKAP5 NCOA3 NEDD4 NFKB1 NOS3 NOVA2 NRP1 NRP2 NUDT4 PAM PARVA PCDH17 PDCD4 PDE4B PDE4D PDE8A PEAK1 PECAM1 PHACTR2 PLAGL1 PLCL1 PLEKHG1 PLK2 PLVAP PLXND1 PPFIBP1 PPM1F PPP1R13B PPP1R16B PRCP PREX1 PRKCE PROS1 PRSS23 PTCHD4 PTPN12 PTPRB PTPRE PTPRM PXDN RABGAP1 RALA RALB RAP1B RAPGEF1 RAPGEF2 RAPGEF5 RASGRP3 RASIP1 RASSF2 RB1 RBMS1 RBMS2 RDX RGL1 RGS3 RGS6 RHOJ RIN2 ROBO1 RPS6KA2 RSRP1 SAMD12 SASH1 SCN3B SEC14L1 SENP7 SEPTIN7 SETBP1 SH2D3C SH3GLB1 SH3PXD2A SHANK3 SIPA1L2 SLC2A3 SLC35G2 SNCA SNRK SNX3 SOX5 SPAG9 SPTBN1 SPTLC2 SRGAP1 SSBP2 SSH1 STAT3 STK10 SUSD6 TACC1 TCEAL9 TCF4 TDRD10 TECPR1 TEK TET2 TFPI TGFBR2 TGFBR3 THSD1 TIE1 TJP1 TMEM255B TMEM65 TMEM87B TMOD2 TNFRSF10D TRIM8 TSPAN13 TSPAN18 TSPAN9 TTC3 UBE2J1 UNC5B UTRN VASH1 VAV3 VEGFC VPS13C WASF1 WASF2 WWTR1 YES1 ZBTB20 ZBTB46 ZDHHC21 ZEB1 ZSWIM6

Column: mmc2.xlsx-DEGs_p-val_10exp-100_Fig_3-endothelial_progenitors
Genes (604): ABCG2 ACAD8 ACAP2 ACTR10 ADAMTS1 ADCY4 ADD3 ADGRF5 ADGRL2 ADH5 AFAP1L1 AKAP13 AKAP9 ALDH9A1 ANKRD10 ANKRD12 ANP32A ANXA5 AP3M2 APLNR APOLD1 ARF5 ARGLU1 ARHGAP31 ARHGEF7 ARID1A ARID1B ARID4B ARL1 ARL15 ARPC3 ARRB1 ARRDC3 ASAP1 ATP11A ATP1B3 ATP2B1 ATP6AP2 ATP6V0A1 ATP8B2 ATRX ATXN10 ATXN2L B2M BAALC BCAP29 BCL2 BCL6B BDP1 BEX4 BMPR1A BOD1 BOD1L1 BPTF BRAF BRD1 BST2 BTBD3 BTG1 BTNL9 BZW2 C11orf96 C14orf119 C1D C1orf56 CALCRL CALM1 CARTPT CASK CCAR1 CCNI CCNY CCPG1 CCT2 CCT5 CD164 CD24 CD40 CD47 CD81 CD9 CDC40 CDC42 CDC42SE1 CDCA7 CDH5 CDK2AP1 CDKN1B CDKN1C CEBPZOS CELF2 CERS2 CHD2 CHRM3 CHST15 CHST7 CISD1 CLIC1 CMC1 CMTM8 COA5 COLEC12 COMMD1 COMMD2 COMMD3 COMMD7 COPS2 COPS5 COX6A1 COX6C COX7B COX7C COXFA4 CPNE1 CRBN CRMP1 CSAD CSNK1A1 CSNK2A1 CSRP2 CTDSPL CTNNB1 CUL3 CXXC5 CYFIP1 CYSLTR1 DAAM1 DAD1 DCAF13 DCLK2 DDOST DDX17 DDX18 DDX5 DDX6 DECR1 DEGS1 DEPTOR DNAJA1 DNTTIP2 DOCK4 DPYSL3 DST DUSP1 DUSP5 DUSP6 DYNC1H1 DYNLL1 DYNLT1 EBPL EDC4 EDIL3 EFNA2 EFNB2 EGLN3 EIF1 EIF1B EIF4A2 EIF4A3 EIF5 ELK3 EMC2 EMC7 EMCN ENPP2 EP300 ESAM ESF1 ETS1 FAM107B FAM162A FAM219A FAM89A FBXO21 FCHO2 FDX1 FERMT2 FILIP1 FLT1 FNBP1L FOXC1 FOXN3 FOXO1 FXR1 GABARAPL2 GABBR1 GALNT7 GARRE1 GCC2 GDPD5 GFM1 GIMAP1 GIMAP8 GLUL GNAI1 GNAI3 GNAS GNG5 GOLGA4 GOLGB1 GON4L GPCPD1 GSN GTF2A2 GTF2B GTF2H5 H3-3A H3-3B HACD3 HAPLN1 HBP1 HEBP1 HERPUD1 HIBCH HIPK2 HK1 HMGA2 HMGN4 HNRNPF HNRNPH1 HNRNPH3 HPGD HSBP1 HSD17B4 HSP90AA1 HSP90AB1 HSPA1A HSPA4 HSPA8 HSPE1 ICA1 IER2 IFNGR1 IGFBP4 ILF2 IQGAP2 ITGA10 ITGA2 ITGA8 ITM2A ITM2B ITM2C JAM3 JARID2 JMJD1C JUN JUND KANK3 KANSL1 KDM5B KDM5C KDM6A KDR KIN KIT KITLG KLF2 KLF6 KMT2C KMT2E KRAS KRR1 KRT10 KRTCAP2 KTN1 LAMC1 LAPTM4A LAPTM4B LENG8 LGR4 LIFR LIMCH1 LIMS1 LMO2 LPAR6 LPIN2 LRIG3 LUC7L3 LXN LYPD6B LYPLAL1 LZIC MAFB MAGED2 MAGOH MAP1LC3B MAP4K4 MASP1 MBD2 MDM4 MED10 MED13L MEF2C MEIS2 METTL23 METTL5 MEX3B MGST3 MICU2 MICU3 MMP9 MMRN1 MMRN2 MOAP1 MOB4 MPHOSPH10 MPPED2 MRC1 MRPL15 MRPL33 MRPL34 MRPL39 MRPS18C MT-ATP6 MT-ATP8 MT-CO2 MT-CYB MT-ND3 MT-ND4L MTF2 MTG1 MTSS1 MYCT1 MYL12A MYO6 N4BP2L2 NAA20 NACA NBEA NCK2 NCKAP5 NCOA3 NDFIP1 NDUFA1 NDUFA12 NDUFA5 NDUFAB1 NDUFB3 NDUFB4 NDUFB5 NDUFC1 NDUFC2 NDUFS4 NDUFV2 NHERF2 NHSL2 NID2 NKTR NOL7 NOS3 NOVA1 NPTN NR3C1 NR6A1 NRARP OCIAD1 ODC1 OGT ORMDL1 PABPN1 PACC1 PAIP1 PALD1 PAM PAPSS1 PBDC1 PCDHB5 PCMTD1 PDCD10 PDLIM1 PEPD PGRMC1 PHC2 PIM3 PLAU PLCG2 PLEKHG1 PLK2 PLPP3 PLXDC2 PNISR PNN PNP PODXL POLR2A PPIG PPIL4 PPP1CB PPP1R12A PPP1R13B PPP3CA PPP4R1 PRCP PRDX1 PRDX3 PRH1 PRKAR1A PRKG1 PRND PRP4K PRPF40A PRRC2C PSMA3 PSMA5 PSMB1 PSMB2 PSMC6 PSMD12 PSMD8 PTBP2 PTGES3 PTGR1 PTK2 PTPRB PTPRE PTPRM PUM1 QKI RAB14 RABGAP1 RAMP2 RANBP2 RAP1B RAPGEF2 RAPGEF5 RAPH1 RASAL2 RASGEF1B RASGRP3 RASIP1 RASL10A RASSF8 RBFOX2 RBM39 RBM5 RBPMS RBX1 RDX REEP5 RGL1 RGS6 RHEB RNF13 RNF7 RNMT ROBO1 RPAIN RPL30 RPN2 RPS24 RSF1 RSRP1 RTN4 RUFY3 RUNX1T1 SAP18 SCN9A SDCBP SDF2 SEC11A SEC11C SEC61B SEC62 SEPHS2 SEPTIN7 SERINC5 SETBP1 SF3B1 SF3B6 SH3BP5 SHANK3 SHC2 SHPRH SKIC3 SKP1 SLC25A36 SLC25A4 SLC39A10 SLC3A2 SLC9A9 SMAD1 SMIM7 SNX2 SNX6 SON SORBS1 SOX18 SOX4 SOX5 SOX7 SPCS1 SPCS2 SPRY2 SPTAN1 SPTBN1 SPTLC1 SRGAP1 SRI SRRM2 SRSF11 SRSF5 SRSF6 SRSF7 SRSF9 SSB SSBP1 SSBP2 SSH1 SSTR1 STC1 STON2 STRAP STRN SUB1 SUGT1 SUMO1 SUN1 SVBP SYPL1 SYT11 TACC1 TAF1D TAMALIN TBL1XR1 TEK TGFBR3 THOC2 THUMPD1 TIMM8B TIPRL TJP1 TM2D2 TMBIM4 TMBIM6 TMED4 TMEM14C TMEM50A TMEM59 TNRC6B TOMM20 TP53I11 TPP2 TPR TPT1 TRA2A TRIP11 TSC22D1 TSG101 TSLIG1 TSNAX TSPAN3 TSPAN7 TTC14 TTC19 TTC28 TXN TXNL1 UBC UBE2D2 UBE2J1 UBE2Q1 UBL5 UBLCP1 UNC50 UPF3A USP31 UTRN VAMP5 VAMP8 VAV3 VEGFC VGLL4 VIM VPS13C VPS36 WASF2 WASL WSB1 XKR4 XRCC5 YEATS2 YES1 YTHDF2 YWHAB ZFYVE16 ZMIZ1 ZNF24 ZNF292 ZNF302 ZNF326 ZNF462 ZNF506 ZNF518A ZNF521 ZNF608 ZNF626 ZNF638 ZNF644 ZNF652 ZNF706 ZNF708 ZRANB2 ZSCAN18 ZSWIM6

Column: mmc2.xlsx-DEGs_p-val_10exp-100_Fig_3-EC_2D
Genes (574): A1BG ABHD17A ABL2 ACAT2 ACE ACLY ACOT7 ACSM3 ADI1 ADRM1 AGGF1 AK1 AKR1B1 AKT1S1 ALDOA ALKBH7 ALPK3 ANAPC11 ANGPT2 ANKRD1 ANLN ANTXR1 ANXA1 ANXA2 ANXA2R AP2M1 AP3S1 APLN ARHGAP11A ARHGDIA ARHGDIB ARHGEF10 ARL2 ARL5A ARL6IP1 ARL6IP4 ARPC1B ASF1B ASPM ATAD2 ATG9A ATP13A2 AURKA AURKAIP1 AURKB BAD BBLN BCAT1 BCL2L12 BCL7C BGN BIRC5 BMP6 BSG BUB1 BUD31 C12orf57 C12orf75 C19orf53 C19orf81 C1orf50 C8orf33 CALD1 CALM3 CARHSP1 CAV1 CCDC124 CCDC167 CCDC34 CCDC74A CCDC85B CCM2 CCNA2 CCND1 CD151 CD248 CD59 CD93 CDC20 CDC37 CDC42EP1 CDC42EP5 CDC50A CDCA5 CDCA8 CDH13 CDK16 CDK2AP2 CDKN2A CDKN3 CENPF CENPH CENPM CENPN CENPU CENPV CENPW CEP55 CFL1 CHAC1 CHAF1A CHCHD10 CHMP4B CHTF8 CIB1 CISD3 CKAP2 CKB CKS1B CLDN7 CLEC11A CLN3 CLPP CLTB CNN2 COL11A1 COL15A1 COL18A1 COL4A1 COL4A2 COL6A2 COMT COPE CORO1B COX4I1 COX6B1 CRIP2 CRLS1 CST3 CTHRC1 CTSB CTSZ CTXN1 CXADR CYB5R3 CYBA CYC1 DAP DAPK3 DDA1 DDAH1 DDT DEF8 DEPDC1 DGCR6L DHCR24 DIO3 DKK1 DLGAP5 DNAJC15 DNAJC4 DPH3 DRAP1 DSTN DTYMK DYNC2I2 DZIP1 EBP EDN1 EEF1D EEF2 EFEMP1 EFEMP2 EGLN2 EHD4 EIF2S2 EIF4EBP1 EIF4G1 EIF5A ELOF1 EMP1 ENG ENO1 EPAS1 EPS8L1 ERGIC3 ESM1 EXOC3L1 FAAP20 FABP5 FADS1 FADS2 FAM114A1 FAM43A FAM50A FASN FBL FBLN1 FBN2 FBXW5 FCN3 FDPS FKBP1A FKBP2 FKBP8 FLNA FOXM1 FSCN1 FTH1 FTL FUOM FXYD5 GADD45GIP1 GAL GALK1 GAPDH GATA3 GGH GIMAP4 GINS2 GJA5 GMPPB GNB2 GPX4 GPX7 GSTO1 GSTP1 GTSE1 GUK1 GULP1 GYPC H1-10 H2AJ H2AZ1 H2BC9 HCFC1R1 HDLBP HES4 HEY2 HINT2 HLA-C HLA-DRB1 HMGA1 HMGB1 HMMR HNRNPA1 HNRNPAB HNRNPC HOXA10 HOXA11 HOXA13 HOXA7 HOXA9 HOXB7 HOXC9 HSPB1 HSPG2 HTATIP2 HTRA3 IDS IFITM2 IGF2 IGFBP6 IGFBP7 IMPDH2 INSIG1 ISG15 ISOC2 ITGA1 ITGA4 ITLN2 JAG2 JAK1 JOSD2 KCTD12 KIF22 KLF3 KRT18 KRT8 KXD1 LAPTM5 LGALS1 LGALS8 LIMD2 LIPG LOXL1 LRP11 LRRC36 LSM4 LSM7 LY6E LYL1 MAD2L2 MAF1 MAP1LC3A MARCHF2 MBOAT7 METRN MFAP2 MICA MIF MKI67 MKKS MLF2 MLLT11 MMAB MMP1 MMP2 MORF4L2 MPG MPST MRPL12 MRPL23 MRPL37 MRPL41 MRPL46 MRPL55 MRPS34 MVD MYBL2 MYL6 MYL9 MZT2A MZT2B NAA10 NAP1L1 NAPRT NDUFA11 NDUFAF3 NDUFB7 NDUFS7 NDUFS8 NDUFV1 NHP2 NHS NICOL1 NID1 NKX2-5 NME3 NME4 NMRAL1 NMT2 NOSIP NPC2 NPM3 NT5DC2 NUAK1 NUDT1 NUDT8 NUSAP1 OAZ1 OAZ2 OCIAD2 ORAI2 P2RY1 P4HB PABPC1 PARP1 PARVB PBK PDCD6 PDIA4 PDLIM7 PDXK PFDN6 PFN1 PGAM1 PGF PHACTR2 PHF19 PHLDA2 PHPT1 PIEZO1 PIN1 PITX1 PKM PKN1 PLD3 PLOD1 POLD2 POLR2E POLR2F POLR2I POLR2J POLR2J3 POLR2L POP7 PPDPF PPP1CA PQBP1 PRC1 PRELID1 PRKAR2B PRMT2 PRR11 PRR13 PRR4 PRSS23 PSAP PSMC3 PSMG3 PTPRS PTRH1 PTTG1 PTTG1IP PYCARD PYM1 RAB13 RAB31 RAB34 RAB4B RABAC1 RAD50 RASGRF2 RBM3 RBP1 RGCC RGS10 RGS5 RHOB RHOC RMI2 RNASE1 RNASEH2A RNF145 ROBO4 ROMO1 RPL10 RPL10A RPL13 RPL13A RPL14 RPL15 RPL17 RPL18 RPL18A RPL19 RPL21 RPL23 RPL23A RPL27A RPL28 RPL29 RPL3 RPL31 RPL35 RPL36 RPL36A RPL37A RPL39L RPL4 RPL7 RPL8 RPLP0 RPLP1 RPLP2 RPS10 RPS11 RPS14 RPS15 RPS16 RPS17 RPS18 RPS19 RPS2 RPS20 RPS3 RPS3A RPS5 RPS6 RPS8 RPS9 RPSA RRM2 S100A13 S100A6 SAT1 SC5D SCAND1 SCD SDF2L1 SDF4 SEC61A1 SERF2 SERPINB1 SERPINB9 SERPINE1 SERPINE2 SF3B5 SH3BGRL3 SIGIRR SIRAL2 SIVA1 SLC16A3 SLC25A1 SLC25A39 SLC25A6 SLC39A1 SLC39A3 SLC71A1 SMARCA5 SMARCE1 SMS SNRNP25 SNRPB SNRPD2 SORBS2 SORBS3 SOX6 SPARC SPATC1L SPG21 SQLE SRM SSBP4 ST6GALNAC6 STEAP1 SULF2 SUMO3 SUPT4H1 SYAP1 SYCE1L SYMPK SYNGR2 TAGLN TAGLN2 TAX1BP1 TAX1BP3 TCEAL3 TES TFPI2 TFPT TGFB1 TGM2 THBS1 TIMM13 TIMP2 TJP2 TK1 TLN1 TM4SF1 TMED2 TMEM100 TMEM147 TMEM160 TMEM219 TMEM256 TMEM88 TMEM97 TMSB10 TMSB15A TMSB4X TMUB1 TNFRSF12A TOP2A TPGS1 TPGS2 TPI1 TPM2 TPX2 TROAP TSFM TSPO TSTD1 TUBA1B TXNDC12 TXNRD2 TYMP UACA UBA52 UBE2C UBE2S UQCRQ UXS1 VAT1 WARS1 WDR83OS YBX1 YIF1A YIF1B YPEL2 ZC3H11A ZDHHC12 ZNHIT1
